Paper: PMC3721401
Source: Rummagene, which extracts columns of genes from supplementary tables. Genes are given as human symbols even where the study used another organism, and not in the table's order.

Column: bjc2013339x2.xls-Supplementary_Table_1-Supplementary_Table_1_the_specific_primers_used_for_quantitative_real-time_reverse-transcription_PCR
Caption: Click here for additional data file
Genes (10): EPHB2, GAPDH, LGR5, PRRX1, SNAI1, SNAI2, TWIST1, VIM, ZEB1, ZEB2
